Paper: PMC6835658
Source: Rummagene, which extracts columns of genes from supplementary tables. Genes are given as human symbols even where the study used another organism, and not in the table's order.

Column: pharmaceutics-11-00544.nxml--Formulation
Caption: 1 was the Higuchi model (R2 was between 0.9746 to 0.9993 for all formulations, **Table 5**)  Parameters obtained by fitting dissolution data to various mathematical modelsk0F1F2F3F4F5F6F7F8F9F10F11Test 1Test 2Test 3F optimal
Genes (9): ATP5PF F10 F11 F2 F3 F5 F7 F8 F9
